Source: Rummagene, which extracts columns of genes from supplementary tables. Genes are given as human symbols even where the study used another organism, and not in the table's order.

Genes (7): ATM, BRCA1, BRCA2, EXO1, RAD51, TP53, XRCC1
Column: fgene-13-931866.nxml--Gene_Protein
Caption: gastric cancer. Some genes/proteins that function in DDR in gastric cancer are shown in **Table 1**  Genes/proteins involved in DDR in gastric cancer cellsBRCA1BRCA2EXO1KU70/KU80ATMXRCC1TP53DNA-pkcsRPARAD51

Paper: PMC9412963
